Paper: PMC6329952
Source: Rummagene, which extracts columns of genes from supplementary tables. Genes are given as human symbols even where the study used another organism, and not in the table's order.

Column: pnas.1817715116.sd01.xlsx-diff_expr_527_genes-Unnamed_0
Genes (482): ACSBG1, ACVR2A, ADAMTS6, ADGRL4, ADORA2B, AFF3, AGT, AHI1, AK9, AKAP9, AKR1C1, ALDOC, ANGPTL2, ANGPTL4, ANKRD49, ANOS1, APOE, APOLD1, APOOL, AQP4, ARC, ARHGAP18, ARL4A, ARPP21, ASPM, ATAD2, ATAT1, ATP1A2, ATP1B2, AURKA, AURKB, BBOX1, BCAN, BCAS1, BCHE, BCL11A, BHLHE22, BIRC5, BMPER, BTBD17, BUB1, BUB1B, C1orf35, C1orf54, C21orf58, CA10, CALB2, CAV1, CAVIN3, CCDC152, CCDC174, CCDC186, CCDC34, CCDC59, CCDC80, CCNA2, CCNB1, CCNB2, CCND1, CCR10, CD200, CD24, CD248, CD82, CD9, CDC20, CDCA3, CDCA8, CDH7, CDK1, CDKN3, CENPE, CENPF, CENPM, CFAP97, CHCHD4, CHD6, CKAP2, CKAP2L, CKS1B, CKS2, CLDN10, CLMB, CLSPN, CLU, CMTM8, CNFN, CNTNAP2, COIL, COL20A1, COL9A1, CPAP, CRABP1, CRH, CRMP1, CSPG5, CSRP2, CST3, CTTNBP2, CXADR, CXCL14, CXXC5, DAB1, DBI, DCN, DCT, DCX, DDIT4, DDX3Y, DEPDC1, DEPDC4, DHX8, DIO2, DIPK1C, DLGAP5, DNAJC1, DNAJC2, DUSP6, EBF2, ECT2, EDNRB, EEPD1, EFCAB6, EFNA2, EIF1AY, EIF1B, EIF2AK4, ENC1, ENPP6, EOMES, EPB41L2, EPHB6, ERICH1, EXOC6B, F3, FAAP24, FABP6, FBLN2, FBXO16, FERMT1, FIBIN, FNBP1L, FUOM, G0S2, GABRB1, GADD45G, GAP43, GATM, GDPD2, GFAP, GGT5, GINS2, GLRX2, GNG2, GON4L, GOPC, GPM6A, GPR17, GPR26, GPR85, GRB14, GTPBP8, GTSE1, H1-1, H1-2, H1-3, H1-4, H1-5, H2AX, H2AZ1, H3C11, HAPLN1, HELLS, HES1, HES4, HES5, HJURP, HMGB1, HMGB2, HMGN2, HNMT, HOPX, HPX, HRH2, HS3ST1, ID1, ID2, ID3, ID4, IFI27L1, IFI27L2, IGFBPL1, IL32, IL7, INKA2, INTU, IRAK1BP1, ITGB8, ITM2C, ITPR2, JAK1, JPT1, KCND2, KCNE5, KDR, KIDINS220, KIF11, KIF15, KIF20A, KIF23, KIF2C, KIF4A, KLHDC4, KLHL31, KLHL34, KLHL35, KLRC2, KLRC3, KNSTRN, L1CAM, LAMA4, LEMD1, LGALS3, LIMA1, LIMCH1, LIN7B, LIX1, LKAAEAR1, LMO3, LPIN2, LRRC17, LRRIQ1, LUZP2, LYAR, LYN, MAD2L1, MAP1B, MDK, MEF2C, MFAP2, MFGE8, MGLL, MIS18BP1, MKI67, MLC1, MLLT11, MLLT3, MNS1, MT1E, MT2A, MT3, MTRFR, MXD3, MYO10, MYT1L, NAALADL2, NCAPH, NDC80, NELL2, NEUROD1, NEUROD2, NEUROD6, NEUROG1, NICOL1, NKAIN3, NKAIN4, NKAP, NKAPL, NKX2-2, NOL4L, NOPCHAP1, NOS1AP, NPNT, NRDE2, NRP1, NRXN1, NSG1, NSG2, NSRP1, NSUN6, NTS, NUF2, NUSAP1, OCIAD2, OLIG1, OLIG2, OMG, ONECUT2, OTUD7B, P2RX7, PALMD, PAQR8, PAX6, PBK, PCDH15, PCDH17, PCDH7, PCDHA3, PCDHGA10, PCDHGA5, PCLAF, PCNA, PCNX2, PCSK1N, PDGFRA, PDGFRB, PEMT, PFN3, PHGDH, PIMREG, PLAT, PLK1, PLLP, PLPP3, PMP2, PMP22, PNMT, POLR1F, PON2, POP1, POU3F4, PPP1R17, PPP2R2B, PRC1, PRG2, PRMT9, PRR11, PSAT1, PSMC3IP, PTGDS, PTMA, PTN, PTPN1, PTPRE, PTPRG, PTPRO, PTTG1, PUS7L, RAB31, RAB34, RAB3A, RAMP1, RAMP3, RBFOX1, RBFOX2, RBM28, RBP1, RBPMS, REEP1, REXO4, RGCC, RHOC, RINL, RMND5A, RNPC3, ROBO4, RP9, RPL37, RPS4Y1, RRBP1, RRM2, RTN1, RUNX1T1, S100A13, S100A16, S100B, SACK1D, SATB2, SCG2, SCG5, SCHIP1, SCRG1, SDF2L1, SEMA3C, SEZ6L2, SFRP1, SGO1, SGO2, SHD, SHTN1, SLA, SLC15A2, SLC1A3, SLC4A4, SLC6A1, SLC8A1, SLCO1C1, SLIT2, SMC2, SMC4, SNAP25, SNTG1, SOX10, SOX11, SOX2, SOX4, SOX6, SPAG5, SPARCL1, SPATC1L, SPC25, SPON1, SPRY1, SPTAN1, SRGAP1, SRM, SSTR2, STMN1, STMN2, STON2, STOX2, SVIP, SYT1, SYT4, TAC3, TACC3, TAGLN3, TAL2, TARS3, TBR1, TCEAL6, TCP10L, TET1, THSD7A, TIMP1, TIMP4, TK1, TLE1, TM4SF18, TMEM160, TMEM223, TMSB10, TNC, TNIK, TOP2A, TPX2, TRIM36, TROAP, TSC22D4, TSGA10, TSPAN13, TSPAN7, TSTD2, TTC3, TTF1, TTK, TTYH1, TUBA1A, TUBA1B, TUBB, TUBB2A, TUBB2B, TUBB3, TYW1, TYW1B, TYW3, UBE2C, UBE2T, UCHL1, UPF2, UQCC5, UTP23, UTY, VEPH1, VIM, VWF, VXN, WDR43, WFDC2, WRN, XRCC4, ZBTB18, ZBTB20, ZC3H6, ZC3H8, ZCWPW1, ZEB2, ZNF354B, ZNF883, ZNRD2, ZRSR2, ZWINT

Column: pnas.1817715116.sd01.xlsx-diff_expr_14_neuronal_genes-Unnamed_0
Genes (13): ARX, B2M, CSRP2, IGFBPL1, MAF, MYT1L, NEUROD1, NEUROD2, NEUROD6, PLS3, PPP2R2B, RBFOX1, SLA
